Paper: PMC10692168
Source: Rummagene, which extracts columns of genes from supplementary tables. Genes are given as human symbols even where the study used another organism, and not in the table's order.

Column: 41598_2023_48094_MOESM11_ESM.xlsx-Table_S3_Modules_ACD-Unnamed_1
Caption: correction was applied (FDR < 0.05), resulting in 7 statistically significant modules (Supplementary Table **S3**)  Supplementary Table S11
Genes (22): ADGRE3, ARFGAP1, ARHGEF1, CIRSR, CMTM6, GUK1, HSPA6, PERP, PRKD2, PSAT1, RIC1, RPS19, RRM1, S100A9, SASH3, SLC75A1, TPM3, TRIM56, UPF1, WDR77, YBX3, ZNF770

Column: 41598_2023_48094_MOESM11_ESM.xlsx-Table_S3_Modules_Controls-Unnamed_1
Caption: correction was applied (FDR < 0.05), resulting in 7 statistically significant modules (Supplementary Table **S3**)  Supplementary Table S11
Genes (15): APOB, ATP5F1E, CPD, DAPK2, FAM120A, GMPR, INPPL1, ITPK1, LRRC25, NFKB2, PLEKHG3, RAP1B, RNF149, RPL29, TAF6

Column: 41598_2023_48094_MOESM8_ESM.docx-1-IDs; 41598_2023_48094_MOESM8_ESM.docx-1-Gene_symbol
Caption: Galicia’ located in the city of Santiago of Compostela (Galicia, Spain); see details in **Supplementary Note**  Supplementary Information 8
Genes (48): ADRB2, APOBR, CASP3, CASP8, CCR4, CREB1, CX3CR1, CXCL8, DOP1B, DSTN, DUSP6, FKBP1A, FOS, FOXP1, GZMK, H2BC21, HDAC4, HDC, HIGD1A, JKAMP, KCTD9, LASP1, MAN2A1, MOB1A, MYADM, NEDD9, NPTN, ODC1, ORC3, PABPC1, PKIA, PLIN5, PPP2CB, RAPGEF2, RNF213, RPS9, RTN4, SACM1L, SDHD, SLC4A1, SLC6A8, STXBP2, TFG, TLR1, UBE2D3, VRK2, YBX1, ZNF83
